Paper: PMC10867561
Source: Rummagene, which extracts columns of genes from supplementary tables. Genes are given as human symbols even where the study used another organism, and not in the table's order.

Column: main.nxml-Table_2-Gene
Genes (12): HK2, PFKM, PFKL, ALDOB, RPS9, ACTB, GAPDH, HK1, GPI, ALDOC, ALDOA, CSN3
